Paper: PMC3501494
Source: Rummagene, which extracts columns of genes from supplementary tables. Genes are given as human symbols even where the study used another organism, and not in the table's order.

Column: pone.0048997.pdf-3-Gene_Symbol
Genes (30): UBE4B ZNF148 GPBP1 YARS1 RNF144B RUNX3 IKZF5 SGPL1 AHR DEDD SAP30L MAP3K1 SOD1 STAT1 HDAC4 ZNF384 BCAP29 ZFP91 TAX1BP1 SAP130 UBA52 SOD2 CNBP AFF1 GZF1 ARHGEF17 NET1 ZBTB38 TBL1XR1 NELFE
